Paper: PMC12596592
Source: Rummagene, which extracts columns of genes from supplementary tables. Genes are given as human symbols even where the study used another organism, and not in the table's order.

Column: mmc1.docx-0-APC
Genes (42): CD47, TNFSF14, TNFSF4, HLA-G, PDCD1LG2, NECTIN2, CD274, CD48, HMGB1, CD58, PVR, ITGB1, BTNL2, TNFSF9, CDH2, LGALS3, HLA-E, TNFSF18, TNFSF15, SLAMF1, CD70, CDH1, LGALS9, TIMD4, MUC16, NECTIN3, FGL1, NCR3, CD24, VSIR, TNFRSF14, SEMA4A, SIRPA, HHLA2, LILRB4, IGSF11, TNFSF8, CD86, NECTIN1, ICOSLG, CD80, CD40

Column: mmc1.docx-0-T_cell
Genes (44): CD28, CD226, SIGLEC9, NCR3LG1, TNFRSF4, TMIGD2, SIGLEC15, VSIR, CD2, TNFRSF14, SIRPG, TNFRSF9, KLRC1, TNFRSF8, CD47, SLAMF1, LAIR1, LILRB1, HAVCR1, TNFRSF18, ICOS, PDCD1, ITGA2, KLRG1, LAG3, BTLA, CD276, SIGLEC10, TNFRSF25, CD96, SELPLG, PVRIG, CD244, SIGLEC7, KIR3DL3, KIR2DL4, VTCN1, HAVCR2, CD160, LILRB2, CTLA4, CD27, CD40LG, TIGIT
